Paper: PMC3022822
Gene lists read by software from the paper's tables and supplementary files (Rummagene). Names were converted to human gene symbols, whatever the organism studied; row order is not kept.

Column: 1471-2164-12-11-S11.XLS-Sheet1-Additional_File_11_SOX2_binding_and_changed_in_gene_expression
Caption: leukemia 1 oncogene, and three solute carrier proteins SLC3A2, SLC7A1 and SLC30A1 (Additional File **11**)  Additional file 11SOX2 binding and changed in gene expression  Click here for file
Genes (84): CTH, SEMA5A, NUP58, PCDH10, FAM20A, SORBS2, CACNB2, ANO1, BNIP3, N4BP2L1, SLC7A1, RUNX1, SLC30A1, CPXM2, NEDD4, BCL2, HS3ST1, PCDH9, TRPM3, OTUD6B, NEGR1, KLF5, TRHDE, COL15A1, NFATC2, LMO4, BCAT1, GADD45A, ALCAM, NR3C2, BCHE, ASNS, GYPC, PTHLH, PDE4D, CMKLR2, COL4A1, PCSK6, SAMD12, XBP1, ARRDC4, CRISPLD2, HEY2, SLC3A2, ZDHHC11, COL4A5, KIT, CXCL8, PDK1, ADRA1B, ONECUT1, PPM1E, AKR1D1, BASP1, SYT4, ABCA12, S100A2, PXDC1, EPS8L2, CIITA, SDK1, MAP2, MFNG, TLR4, PPM1J, TRIM36, SOCS2, ENAH, COL12A1, APIP, LRRC15, DCHS2, EBF3, IL6, SYNCRIP, TNFAIP3, RAB37, PHB1, FZD9, NRG1, AFF3, AGMO, LMCD1, CSDC2

Column: 1471-2164-12-11-S13.XLS-Sheet1-Additional_File_13_Primers_for_Q-RT-PCR_for_confirmation_of_ChIP-Seq_data
Caption: for validation using quantitative real-time PCR. The primers were listed in the Additional File **13**  Additional file 13Primers for Q-RT-PCR for confirmation of ChIP-Seq data  Click here for file
Genes (26): PAX2, HOXA10, HNF1B, NF1, TOB1, CHFR, BDKRB2, PTPRC, TIE1, CSDC2, CEBPD, POU2F1, CD48, PDGFD, SOCS2, UTF1, HOXA7, LMCD1, APIP, PAX5, MYT1, IKZF1, PPM1E, KIT, CRISPLD2, MAPT

Column: 1471-2164-12-11-S2.TXT--Unnamed_1
Caption: et al. and Chen et al. recently used ChIP-seq to map binding sites of SOX**2**  Additional file 2Common genes from the two SOX2 Chip_seq datasets from mouse ES cells  Click here for file
Genes (899): DHX32, DTNB, GJA1, MATCAP1, CNOT10, SLC15A1, HSPA1B, RAD18, SESN3, CELF3, SKAP2, GIP, ENPP3, HS3ST3B1, PDE12, NUTM2F, LETM1, SLC25A1, PIAS3, ZBTB45, SKOR1, ETV1, P3H3, ZFAND1, GTF2A1, ZNF668, SMAD7, SSH2, SLC1A3, NTN1, MSH2, ACP5, HS6ST2, CDH6, TSSK3, DNAJC7, SLC29A1, SACS, USP28, F2RL1, TENM4, SHC4, ZSCAN2, TRH, CACNA2D4, PDCL2, STAT4, TRIM44, CCN1, SPP1, SLC7A3, SPRED2, SKIL, TRAF3IP2, CDCA3, MAP4K4, GRAP2, ZFP42, CCDC60, SLC27A4, HSF2, MBTPS2, ACVR1B, SAXO6, TRIM47, POU5F1, XPA, CDH3, SPRED1, PRKN, EEA1, ERF, RNASE12, GTSE1, NCOA3, KCNK5, PCMTD1, FBLIM1, TUBB, LEMD1, SNTB2, PECAM1, ALDH1A2, SHF, SCYL1, CTNNA3, ZFP57, YPEL5, TCL1A, DAAM2, KIF11, CSTF3, DLC1, AKAP12, TXLNG, OSBPL6, RPS9, NOTCH1, ZNF623, EPHB1, RBM14, JARID2, HSDL1, SLC7A7, PITPNC1, CFAP69, SLC12A7, ATP8A1, MTUS2, ZNF217, IREB2, CTH, IRX5, SNX10, MEIS1, FGF4, MMP20, CCDC77, CAPN1, PDE1B, HOXB1, KCNN2, SMAD6, RNF182, CD38, SLC37A1, RCN1, B3GNT7, TEC, TP53, SS18, IER2, HS6ST1, SATB1, DYNC1I2, SLC25A40, SHE, INSM1, VEGFC, CD300LG, NEFL, ALPK3, SLC1A5, DCTN2, DEF8, KLF12, PKN2, AGPAT5, TMEM181, SLC71A1, BTD, ODC1, ZBTB44, CDR2, KCNB1, RPS19, ZW10, KCNJ9, PPP1R7, QTMAN, RFXANK, RPS26, DNAJC16, NUDT4, ROR1, MATN2, ZNF48, KIF2C, NID2, PALM2AKAP2, SLC41A3, WASF3, IGFBP2, SNX11, GPT2, UPP1, FRAT2, TMOD2, SASH1, ZNF704, OAZ1, GTF3C3, PTPN2, THAP12, SUMF1, TSC22D1, FAM25C, COIL, XRCC5, GNB5, SIRPA, NSF, CPT1A, PLSCR1, TCF7, LNPEP, FN1, GPX4, POLDIP3, COL4A1, AP2M1, YBX1, STK38, PNPLA7, CCL25, BTN2A2, UTF1, FBXL18, EYA2, ETV5, TNFRSF19, PHAF1, A4GALT, ARHGEF10, NUDCD2, CFAP20, TESK2, BACE1, ID1, STX3, PCDHGA1, ARID2, ECT2, HEXB, UHRF2, REST, MAMDC2, SLC9A9, GID8, RHBDD2, RHOF, SYT5, NEDD4, TTYH1, MOGAT1, FSTL1, FOS, LATS2, RIGI, IL6ST, PLPP3, EPHA4, CPE, UBQLN4, NEDD4L, CASQ2, DMD, PDLIM1, LEO1, PLCXD1, ACP6, EZH1, TRAK1, KIFC3, TMC7, SPIC, SLCO2A1, PTGS1, NFE2L2, CLDN4, MSANTD2, ID3, KLF9, ACSS1, CNOT9, TSHZ2, SPINT1, NFIB, SCGB3A1, THBS2, TICRR, ANKRD17, CCNC, PSMD7, ARHGEF18, TRIM26, TBL1XR1, IFNGR2, SPIRE1, ATG14, CDSN, HIGD1B, PAFAH2, PDE7A, LPP, YES1, COL17A1, SRSF6, CDC42EP3, APTX, JAM2, RIF1, SEMA3E, SYNJ2, SETD1B, FARP1, ARL6IP5, GBF1, CDIN1, FGR, TFCP2L1, MYBL2, CHI3L1, CDK19, AHSA1, DHX8, UNC5B, TAF5L, PLCG2, SLC35F2, FDFT1, EBI3, RALGDS, FEZF2, SNAPC3, KCNU1, CTNNB1, RCOR2, CSNK1G2, NT5E, ZNF148, SMARCAD1, CREB3L2, CACYBP, TCF7L2, GDF5, CNTNAP2, PLA2G1B, SMARCA2, CST3, DLL1, MACROH2A1, FGD1, PPP1CC, HOXC13, ARID5B, NR0B1, EPB41, RPP25, TBL1X, ZBTB41, STAG1, MYOZ3, FGF17, GRHL2, SPINDOC, TOR3A, LRRC28, BMERB1, NELFA, FOXA2, SIX3, ABCG1, DNAJB6, GCNT2, PIPOX, C9orf152, B4GALT6, EBF3, HDAC9, AMPD1, RYBP, HSP90AA1, PAFAH1B1, ARID3B, GABRP, TP53BP1, HMGCR, PPP1R14A, MIF, NUFIP2, THBS3, SEZ6, TMEM154, TBXAS1, RUNX1T1, ECHDC2, PINK1, RAB12, CLDN14, ZFP1, PPIH, LMX1B, IMPA2, MSH6, GADD45A, PPP2R2D, SFXN1, SLC45A1, JUNB, SULF2, ABCC4, RAI14, DIDO1, AGO2, ZNF182, QPRT, NINJ2, KIF21A, DENND2A, H1-5, KLHL12, PRTG, CWF19L2, SLC6A6, YWHAG, TTN, EEF2K, ZFYVE1, FGFR2, H2BC5, RTTN, NECTIN2, MAP7, EYA1, KRTAP13-1, SLC38A4, MORC3, MDK, TEX14, SPMAP1, ZNF536, TMEM135, PDIA4, FBXW10, FLI1, TRIM8, SYN2, TFE3, DARS2, NOLC1, GBGT1, MAPKAPK5, MYH9, SOCS3, ALG8, KITLG, ASXL1, BDH2, TFPI, WNT5A, CNKSR2, CD109, ARHGEF19, PSIP1, TCF7L1, SLCO4C1, GAS1, ZFP64, GNAI2, AHCY, SLC1A4, IRF1, SLCO5A1, RSBN1, NES, MAP10, AKAP19, TSEN2, DENND2C, MZF1, MOBP, PSD3, ARL15, SRSF7, SETX, SP8, SFPQ, ZC3HAV1, RFX2, SPINT4, PRMT8, IGF1, CLCN6, HOXB13, RGMA, PI16, SCN5A, PLEKHA1, METTL18, ETV6, BCAT1, PHC1, CHST8, FGD4, RAPGEF5, ABCA4, GSK3A, CD47, POMGNT2, DAB1, WSB1, CHD9, MZT1, IL17D, DPEP3, KHDRBS3, VANGL2, GHRH, KAT7, RNASEH2B, TLE3, INA, SOX13, CRIP2, MYT1, MAGI3, SSR2, GDF3, OTX2, CRTAC1, EXT1, OLFML2B, B4GALNT3, BACH1, LAMC2, CDYL, MYC, EHMT1, MBD3, MMP21, LRIG1, SLC39A14, SKP2, SALL4, SCAF4, FLYWCH1, TANC1, RAB1A, MTUS1, NBR1, SFRP4, NXPH1, TOP3A, LEFTY1, RRM2, FREM2, H1-2, SLC23A2, FGFR1, AGO1, VPS50, OR7A17, BTRC, RPS21, ARHGAP28, MREG, CLDN5, BSDC1, ABCG2, RFX4, DLGAP3, DPAGT1, SENP2, ZFP36L1, UTRN, DMRTC2, ABTB3, RRN3, RBFOX1, CABIN1, DRAM1, LY6E, ZNF462, PDE1A, FZD2, TNRC6B, GABBR1, TRIM25, CTNNAL1, ZYG11B, CAMK2B, CIT, LEFTY2, ANGPT1, PKIA, B3GNT2, RERG, DDIT4, ITGB3, EGF, KLHL2, SERTAD2, WNK1, ELAVL2, BMF, BLNK, TCEA1, NCAM1, NEUROG1, DUS1L, AFF3, TEX264, ARHGAP17, NXT1, TEDC1, SCGB1A1, GPRC5B, PRPS1, PLPP1, FUNDC1, GLDC, MORC1, SLC5A11, ARL13B, EBF1, CD6, ANKRD6, NCF2, FBXL19, IFITM2, C2CD5, TRIB2, PTGER2, CTBP2, AFTPH, DPYS, PDK1, ZNF710, ABCD3, SHROOM3, NOAZFP, TIMM21, RABGAP1L, FHIT, SLC6A15, IGF2BP2, EPB41L3, FBXL12, LHPP, H2BC11, SOX11, CCN2, MAFB, HEATR3, CDH13, SYNCRIP, SMG7, SLC34A1, NNMT, NFAT5, IFNAR2, TFDP2, CD300E, PALD1, CCKAR, PPP1R16B, MYO1E, FBLN1, DDR1, SERINC5, KLF7, DHX57, ENC1, NCOR1, SRRM4, TCF20, MIB2, SPAG6, UCK2, LYPLA1, TLE1, IGFBPL1, MYO3A, SRPK1, PLXDC1, ALKBH6, MRPS23, KCNJ6, MPZL1, TEK, ARMCX1, UBAP2, SLC35E3, RFFL, FNBP1, RHPN2, PATZ1, ARHGAP10, ADGRV1, PPP1R10, LRRN2, RASA4, SULF1, AQP11, PLEKHF2, SLC16A6, HK2, PATJ, DENND2B, TFAP2C, TNFSF12-TNFSF13, ZNRF1, ZFHX2, CDK17, JAG1, BAZ2A, STK39, BMPR1B, MESD, PDGFA, CEP68, CXXC5, CCDC85A, CLK1, PSMD8, SOX2, LEF1, DMTN, AQP3, PTPN18, LHX5, CFAP263, KLF2, NOCT, EPB41L4A, CLCA4, GLUD1, PCDHGC5, PLA2G10, EPOP, MS4A10, IL17RD, DPM1, ZMIZ1, ARC, CDX4, EDN2, PIP5K1A, ATXN7L1, ARHGAP12, PRAG1, MCL1, NPC1, TNK2, C3orf62, CDS1, NAV1, ZNF706, IRX2, MAGI1, CACNA2D1, STK35, MAD1L1, UBR2, RBFOX2, AP3B1, MYBL1, TBXT, ZMYND10, TLNRD1, NRIP1, LETMD1, SMUG1, BECN1, EIF4A2, REEP3, NUDT1, CSPG5, PTPRG, GADD45G, GSE1, ITGA1, CSNK1E, TRIM28, SGK3, IFNG, MYCN, PACS1, UBTF, CLCN3, SLC35B4, CDKN1B, MSI1, TTL, SOX21, SLC2A3, MYCL, PIM1, MRAS, JAK3, OSTF1, NCOA7, LARP7, DPP6, RNF180, CRMP1, IDH2, DPYSL4, TRIM2, SPRY2, FIBP, KLF3, ATP2B2, MGAT5B, IL25, PPP1R9A, SYT3, SEMA4B, PIGV, NREP, ZBTB40, SLC25A36, CLEC12A, CTCFL, ETFRF1, CEP55, PCCB, TMEM51, DUSP1, SNAI1, RALB, GALR2, MTF2, INMT, SERTAD4, RBBP7, KNOP1, PBX3, CPLX1, CRIPTO, CEMIP2, BAZ2B, LAMA1, NCAPD2, PRKCQ, RNF32, PLEKHA2, CMKLR2, HELB, PLA2G4E, SMARCD1, DTWD2, JUP, ITGA9, NRARP, TUBB2B, METTL27, ATP11A, KLF6, LIN7C, REPS1, DTNA, HSD17B3, SH2D4B, TSPAN11, SMIM8, CKAP4, LAPTM4B, SDF2, AKAP1, PHF19, SPAG9, MKRN1, PRKAR2A, TMED4, NXN, TMEM60, DDC, RAX, ADIPOR2, BCOR, TRIM71, DEPTOR, NCKAP5, MME, BRK1, VRTN, ASPM, IKZF4, MTMR12, CDCA5, LRRC36, ELAVL4, SPIDR, GADD45B, REEP5, CORO2B, GSTM2, CNOT11, SGCE, ADRB3, PORCN, EED, HBP1, C9orf40, P3H1, SPHK2, EFNB2, SCHIP1, RFTN2, LDHB, NPAS3, NECTIN3, UROD, FAH, ACTN1, ZNF428, COBL

Column: 1471-2164-12-11-S5.XLS-Tabld_S4_GO-0045595geneset_txt-Additional_File_5_SOX2_binding_targets_in_GO_0045595_REGULATION_OF_CELL_DIFFERENTIATION_geneset
Caption: the molecular signature database (http://www.broadinstitute.org/gsea/msigdb/index.jsp) at the Broad Institute, we found that GO term GO:004**5**  Additional file 5SOX2 targets that are related to regulation of cell differentiation defined by GO term GO:0045595 (REGULATION OF CELL DIFFERENTIATION)  Click here for file
Genes (59): BOC, TWIST2, MAFB, EREG, DTX1, SPI1, NOTCH1, INHA, IGFBP3, ACIN1, TBX3, NF1, ETS1, SOCS5, CALCA, SHH, PF4, ACVR1B, IL4, CNTN4, FOXO3, SART1, ZBTB16, NPHP3, INHBA, YWHAH, TAF8, NANOG, TBX5, ADGRV1, NLGN1, CARTPT, RUNX1, CDK6, PPARG, SPINK5, NOTCH4, TCFL5, TGFB2, ZNF675, BMPR1B, IL20, MAP4K1, IL27, SCIN, ZAP70, NME2, LDB1, FOXO4, NOTCH2, USH2A, YWHAG, IQCB1, BTG1, VWC2, ADIG, ACVR2A, IL7, BMP4

Column: 1471-2164-12-11-S5.XLS-Tabld_S4_GO-0045595geneset_txt-Unnamed_1
Genes (17): VWC2, NF1, TBX3, RUNX1, BTG1, NLGN1, ETS1, BMPR1B, ACIN1, SHH, ACVR2A, ADGRV1, NPHP3, IGFBP3, MAFB, CNTN4, BOC

Column: 1471-2164-12-11-S6.XLS-ES_enriched_list-Additional_File_6_Human_embryonic_stem_cells_genes_that_are_SOX2_targets_in_GBM_cells
Caption: condensation inducer 1, BMPR1B (bone morphogenetic protein receptor, type IB), ETS1 (V-ets erythroblastosis virus E2**6**)  Additional file 6SOX2 targets that are related to stemness defined by 378 genes overexpressed in human embryonic stem cells according to 5 or more out of 20 profiling studies in the Table S1 of Ben-Porath et al.'s paper [28]  Click here for file
Genes (367): PRKX, UNG, GART, NUDT15, BRIX1, MAT2A, SLC7A3, KRT8, FOXD3, SFRP1, HPS3, RRAS2, ILF3, KAT7, MCM3, AMD1, KLKB1, MSH6, C1QBP, CEBPZ, ST6GAL1, SMS, CSE1L, SERBP1, MCM6, ACTN3, ZNF267, FGF13, CAMKV, ACTA1, FABP5, MTF2, FZD5, NANOG, COCH, TRIM24, DNAJB6, ADAM23, NCAPH, MSH2, LEFTY1, PTPN2, SLC13A3, PDCD2, SRA1, CAPRIN2, RAP1GAP2, CDC25A, PARP1, PSIP1, PRIM2, OIP5, NUP37, DDX21, ZNF770, LARP7, TMPO, GAD1, ZSCAN10, RUVBL1, EPB41L4B, NDUFAF4, PIM2, ETV1, SOX2, AZIN1, NPM1, MTHFD1, NTS, KIF2C, DNMT3A, DIDO1, CHEK1, MCM2, PYCR2, NLN, JADE1, IGF2BP2, LGR4, NMU, LRP8, SLC39A10, AKIRIN1, GDF3, GINS4, DPPA4, SYNGR3, CCNA2, USO1, PITPNC1, PTTG1, AEN, SPC25, ROBO1, NASP, CRMP1, SFRP2, DIAPH2, PLAAT3, DMKN, COBL, BUB1, LIN28A, ECT2, DLG3, DSG2, ERCC6L, ALPL, HMGB3, ADGRG2, SALL2, DCLK1, CDCA5, POLE2, PUS7, FANCL, ZNF589, GPR176, RCC1L, TFAM, USP9X, KIF4A, LGALS8, CER1, FRAT2, FXR1, BIRC5, PNN, CNMD, PRIM1, UGP2, PAK1IP1, GPM6B, NLGN4X, PPP2R1B, LRIG1, LRRN1, CTSC, FUBP1, ACTC1, VSNL1, DHFR, HELLS, ETV4, SALL1, PAK1, CHAF1A, GNL3, NODAL, TMX1, KPNA2, PCDH1, TTLL12, CDC20, PUS1, SNRPA, EXOSC9, WDHD1, POU5F1, CKMT1A, JARID2, TUBB2B, CDK1, IDO1, CNTNAP2, PFAS, NUDT1, SLC38A1, NTHL1, FOXO1, NUDT21, SLC6A8, TIA1, SALL4, MRE11, SEPHS1, UTF1, EXOSC5, TUBB4B, HSPA4, CASP3, CLDN6, RRM2, MCM4, TNNT1, GABRA5, ITPR3, PRPS1, MED14, ICE2, GPC4, GMNN, PROM1, GAL, RRP15, USP44, LSR, MCM7, CXADR, RPS24, MGST1, ATP1A2, CYP26A1, PRKD3, PAICS, SRSF1, ZIC2, FEN1, NAA15, SLC16A1, BOP1, ORC1, CRABP1, GPR19, NOLC1, PRMT3, MRS2, ADD2, NMRK2, HNRNPAB, KLHL7, NDC1, FZD7, BMPR1A, DNMT3B, RARRES2, LYPLA1, PPM1B, RAD51AP1, CCNB1, ZNF398, DBNDD1, DNA2, PLPP1, ABHD17B, DDX18, RAB3B, TMEFF1, HAS3, EGLN3, SEMA6A, NUP107, PTPRZ1, SINHCAF, NOP16, RFC3, PPP2R2B, MICB, GLDC, PDK1, CRABP2, IGF2BP3, EPRS1, NCAPG2, AURKB, MTA3, FGF2, EPHA1, CBS, CBX5, NOL11, PNISR, MAD2L2, BCL2L12, AASS, SORL1, NFE2L3, TRIM22, OAZ2, SIRT1, PRDM14, ARL5B, PIK3CB, LCK, FKBP5, PIPOX, GABRB3, L1TD1, CACHD1, GNPTAB, ESF1, G3BP2, MTHFD2, KIF5C, DEK, HMGA1, MAL2, G3BP1, NPM3, RBBP8, HSPD1, BRWD1, M6PR, DLGAP5, SCGB3A2, HMMR, CHEK2, TENT5B, ANGEL2, CHST7, SRSF7, LARGE2, PMAIP1, SLC29A1, GPRC5B, MYO19, RABGAP1L, DSCC1, RAD54B, TMEM177, PODXL, ERBB2, KIFC2, ZIC3, MFGE8, SCNN1A, MAP7, EPCAM, CYP2S1, IFITM1, TERF1, OLFM1, MCM10, ABCE1, PRPF40A, TEAD4, TNPO3, PLCB3, GINS2, ELOVL6, CCAR1, HESX1, KCNS3, CDT1, MDN1, HSPA8, CDC6, NOC3L, BUB1B, GJA1, SSB, MAK16, CRIPTO, RFC4, NOP56, PIMREG, ZNF195, SNRPN, AUTS2, PASK, MCM5, ANOS1, SPRY4, ADA2, ESRP1, FGFR1, POLR3G, RCC2, WDR12, TCF7L1, NFYB, CD24, MAN2A1, HOMER1, AP1M2, RNF138, BUB3

Column: 1471-2164-12-11-S6.XLS-ES_enriched_list-Unnamed_1
Genes (71): SLC39A10, LRP8, ICE2, OLFM1, CXADR, PODXL, MAN2A1, RABGAP1L, SPRY4, PRKD3, TNPO3, DNMT3A, PMAIP1, DHFR, CHEK2, NPM1, BIRC5, CDC20, MAL2, UTF1, MRE11, MDN1, ETV1, RFC3, SALL4, LRRN1, DNAJB6, G3BP2, CNTNAP2, ADGRG2, SLC16A1, TRIM24, SNRPN, COBL, FKBP5, SEMA6A, NCAPG2, ITPR3, FABP5, TCF7L1, PDK1, MIS18BP1, VSNL1, SFRP1, RPS24, NLGN4X, ZNF770, CYP2S1, PARP1, LRIG1, LARP7, MCM3, PTPRZ1, EGLN3, FZD7, RRAS2, SLC38A1, NFE2L3, FANCL, PUS7, PRKX, PLPP1, ROBO1, FGF13, KCNS3, AUTS2, SALL1, ZIC3, ELOVL6, FUBP1, GAD1

Column: 1471-2164-12-11.nxml--Gene_Symbol
Caption: and ES cells and changed in expression after SOX2 knockdown (Figure. 3D and Table **5**)  Common SOX2 targets of human GBM and ES cells that changed expression after SOX2 knockdownALCAMBASP1BCAT1COL12A1CTHEBF3KLF5ONECUT1PTHLHSLC30A1SLC3A2
Genes (11): EBF3, ALCAM, SLC3A2, BCAT1, BASP1, COL12A1, ONECUT1, CTH, KLF5, PTHLH, SLC30A1

Column: 1471-2164-12-11-S1.XLS-SoxIP_sissrp0_01_annot3-Unnamed_9
Caption: we identified a total of 4,883 SOX2 binding regions with a P value < 0.0**1**  Additional file 1SOX2 binding regions in GBM cells identified by ChIP-seq  Click here for file
Genes (250): SLC30A1, TXNRD1, PITX2, ACIN1, PMAIP1, SYNPR, TRPC4AP, TLE3, RPRM, RFX1, FANCC, UBE2U, SFRP1, ARL6, PSMC2, CACNA1A, NR2E1, XAB2, IPMK, TLE1, CD82, C7orf33, FBXO16, LCA5, ABCB7, CCDC171, TMEM108, TCF7L1, KLF5, ZIC3, FGF19, SLC24A3, MAGI2, C1orf174, FOXN3, ADAM28, CDH9, HDAC9, NSUN3, POLDIP3, CTH, APP, EOMES, RASA1, FICD, ZDHHC14, HMCN1, DIAPH3, CSMD3, IRX2, EGR3, ZNF217, SPIC, FGF20, UGT8, SEMA6A, FZD7, WDR36, LARP7, SRRM4, LMO3, RBPMS, ADAMTS16, ZIC4, FBXW11, NR6A1, PPP1R14D, FZD1, SEMA3A, SLC3A2, FGFR2, LRP2, PTPN3, SPATA6L, SLC10A2, KIAA0319L, MEX3C, FOXJ2, NELL1, LRRN1, TOP2A, CHEK2, ARRDC3, CAVIN3, HHAT, RIPK1, NPAS3, RFX4, SHC4, CASP10, BCAT1, POU2F1, PIP5K1C, FZD2, ARID1B, XRN2, SPAG9, BRINP3, EPHA4, KDM3A, ZCCHC14, PREX2, STARD10, TRIM24, YAF2, CETN3, SNRPN, ADRA1A, ABTB2, PAX2, PAX3, GRK6, RPS29, LSM3, SALL1, ROR1, BASP1, COPS7A, CDYL, USP49, MED17, SMARCAD1, COL12A1, E2F3, FOXB1, SFXN1, RASGRF2, AUH, PCSK5, KANK1, CDKAL1, LARGE1, GRM4, AAMDC, SYN2, ST6GAL2, SLC16A12, KCNMB4, UBE2W, SLC15A2, SLC7A11, PRCC, POU3F4, USP7, OR1E1, BMP2, RPLP1, BARHL2, USP25, INTS9, AP2A1, GAD1, GRHL2, NECTIN1, FOXA2, ALCAM, ARID5B, CFL1, SMIM3, RAX, PLEKHB1, KCNMB2, DTNA, KCNH8, CDH2, KCNJ6, MACROD2, AQP2, ZEB2, SOX5, LHX5, CLIC5, FOXO1, THBS3, ZIC1, DMC1, OLFM2, POLR3E, LOXL2, CCND1, ARFGEF1, RNF144A, LHX2, ONECUT1, FOXP1, AJAP1, ATP6V1G1, BMP7, GNA13, CHN2, PDZRN4, FGF1, GLI3, PLPP1, FLI1, CDH6, SPRED1, EGLN3, ADAMTSL1, RNF24, RRS1, HUWE1, PCF11, SP4, ESX1, GSK3A, MAP3K11, BAMBI, EBF3, WDR49, SLC7A5, TBL1XR1, ELAVL2, NEDD4L, RORB, KCNH5, PROX1, HPSE2, ADAMTS19, TRAM1L1, CA4, CACNA2D1, DSEL, HAS2, COPB1, CRIM1, ZNF184, NFE2L3, AP3B1, SNAPC1, TSHZ1, ACTR1A, ETV5, BTG1, ZNF483, GADD45G, NOL4, SH3GL3, PTHLH, AGO2, GNAI1, GPC6, NR4A2, ZNF770, MAT2B, IL12A, MYF5, DAZL, OGT, GRK3

Column: 1471-2164-12-11-S1.XLS-SoxIP_sissrp0_01_annot3-Unnamed_10
Caption: we identified a total of 4,883 SOX2 binding regions with a P value < 0.0**1**  Additional file 1SOX2 binding regions in GBM cells identified by ChIP-seq  Click here for file
Genes (233): ROR1, ABCC4, UTF1, TNRC6B, SSH2, TRIB2, HS3ST3B1, ARC, ABTB3, SYNCRIP, CTNNA3, EPHA4, MGAT5B, ZNF536, TNFRSF19, ARHGAP10, PSD3, CTBP2, TOP3A, ALPK3, TFE3, RABGAP1L, CORO2B, SHC4, EDN2, ELAVL2, FOXA2, ELAVL4, BMPR1B, IRX2, PRKN, PKIA, HMGCR, CDH6, RCN1, SNX10, LAMC2, EXT1, GADD45G, RUNX1T1, DLC1, RFX4, STK39, MTUS2, MAD1L1, CABIN1, CEMIP2, THBS3, CREB3L2, SLC25A40, BAZ2B, KLF12, SMUG1, CAMK2B, KHDRBS3, FBLN1, RBFOX1, SOX21, CD47, CAPN1, DTWD2, BCOR, SCYL1, EBF1, PCMTD1, JAG1, INMT, DTNB, TRIM2, NCAPD2, STAG1, UHRF2, TBL1XR1, HSDL1, HDAC9, RBFOX2, ZMIZ1, GADD45A, DUSP1, NEDD4L, SPAG9, LHX5, GRHL2, SLC71A1, COBL, TLE3, IMPA2, DTNA, TRAF3IP2, SRRM4, PRMT8, PAFAH1B1, SLC38A4, MYO1E, MS4A10, TICRR, SPRED1, KLF9, ARHGAP17, TBXAS1, ATP2B2, DPP6, LRRC28, SOX11, GSK3A, NPAS3, SMARCAD1, SKAP2, TXLNG, SLC1A3, POLDIP3, NOCT, TFCP2L1, TSHZ2, ARID5B, ETV1, QTMAN, RNF32, PDK1, GSE1, SAXO6, PLSCR1, GPT2, CNTNAP2, ATP8A1, TCF7L1, SFXN1, PLPP1, TEK, FGD4, COL4A1, FZD2, CTH, CCKAR, ABCG1, SIRPA, ZNF217, FGFR2, B3GNT2, TLE1, PLCG2, DMD, MAGI1, PDE7A, PKN2, MAFB, CD6, PACS1, NEDD4, ZFP64, DNAJB6, ZNF462, AKAP1, BCAT1, NCAM1, RALB, MYCN, SLC39A14, MYCL, AFF3, UNC5B, PALD1, PDIA4, PTPRG, LMX1B, CACNA2D1, PSMD7, ACTN1, CHI3L1, DAB1, CMKLR2, NXPH1, UCK2, GTSE1, KCNJ6, MAMDC2, RIGI, FLI1, MORC1, SPIC, TTN, ADGRV1, PPP1R14A, LARP7, OSBPL6, SPRY2, EBF3, OR7A17, YPEL5, SEZ6, CHD9, ETV5, TEX14, MYT1, SALL4, ETV6, RTTN, NCOR1, TBL1X, NREP, PIM1, SLC5A11, HSD17B3, ZNF710, CDIN1, TSEN2, CD109, DPYS, SP8, SMAD6, ENC1, NFIB, EYA2, PBX3, LRIG1, LRRC36, LPP, SLC23A2, RYBP, SYN2, RAX, MORC3, PPP1R9A, SULF2, ANGPT1, AP3B1, AGO2, CNKSR2, CDH13, NTN1, EPHB1, CDYL, SCN5A

Column: 1471-2164-12-11-S1.XLS-SoxIP_sissrp0_01_annot3-Unnamed_20
Caption: we identified a total of 4,883 SOX2 binding regions with a P value < 0.0**1**  Additional file 1SOX2 binding regions in GBM cells identified by ChIP-seq  Click here for file
Genes (83): PCSK6, SLC3A2, COL15A1, MAP2, CRISPLD2, NEDD4, BCHE, KLF5, SDK1, BCAT1, ALCAM, PPM1E, CMKLR2, ONECUT1, CTH, COL12A1, ZDHHC11, TLR4, FZD9, SORBS2, HS3ST1, ASNS, PHB1, GADD45A, PCDH10, PTHLH, LRRC15, SEMA5A, RAB37, KIT, DCHS2, MFNG, ENAH, TRHDE, GYPC, CACNB2, CSDC2, CPXM2, NEGR1, COL4A5, NUP58, NR3C2, S100A2, PXDC1, NRG1, PCDH9, AFF3, ABCA12, SYT4, ADRA1B, LMO4, SYNCRIP, XBP1, PDK1, SLC7A1, N4BP2L1, TRPM3, COL4A1, BCL2, PPM1J, APIP, SOCS2, TNFAIP3, PDE4D, LMCD1, CIITA, AKR1D1, EBF3, EPS8L2, ANO1, NFATC2, FAM20A, HEY2, BNIP3, BASP1, SAMD12, ARRDC4, IL6, CXCL8, RUNX1, OTUD6B, TRIM36, SLC30A1

Column: 1471-2164-12-11-S10.XLS-Suppl_7_newLN229_SOX2_KO_MOCK_2-Unnamed_1
Caption: changed > 2 fold between SOX2 knockdown and SOX2-MOCK transfected LN229 cells (Additional File **10**)  Additional file 10Differentially expressed genes between SOX2-Knockdown cells and control cells  Click here for file
Genes (394): LRRC49, SIAE, APC2, BRD4, BNIP3, CIAO2A, LEMD1, LRRC15, ST6GALNAC5, CNNM1, STX11, ARHGEF2, ABTB1, MMP17, NANOS1, GADD45A, XBP1, SLC14A1, SERPINE1, APIP, PLEKHS1, H4C1, NR1D1, BEX2, SAMD4A, IL33R, GFOD1, NFATC2, PCDHA4, DYRK3, PLCXD2, IFIT2, TULP1, FAXDC2, ABL2, CST7, EHD1, FKBP9, SLC30A1, COL15A1, MXRA7, DCHS2, OVGP1, S100A9, PDK1, SCN3B, CXCL2, SCRN2, RASAL2, CNPY2, CCDC191, NRG1, ARRDC4, BIRC3, SERPINA1, PDE7B, RAB7B, NR3C2, BBS2, CHST9, PHB1, NOTCH4, CCDC186, DCUN1D3, CRISPLD2, HR, SPRR2F, GYPC, ZDHHC11, INHBE, S100A2, UGT2B11, KITLG, ASS1, SYNCRIP, OPN3, PCDH9, IL24, RASA4, REST, SIGLEC9, ATF3, ZSCAN29, S100A1, TNFAIP2, NFKBIE, RGS5, SCG5, CXCL3, RAB27B, AOC3, SORBS2, ATG16L2, TIGD6, IFIT1, FGD6, LMCD1, LIPA, NEDD4, COL4A4, ABCA12, TRIM25, DDIT4, STON1, DHX58, N4BP2L1, FAM20A, NR4A3, PPM1E, SH3RF2, FUT2, KLHL27, FZD3, VGF, CCT6B, OCA2, DDIT3, POU5F1, TBC1D8B, SOX2, ZNF563, PALM, ADARB1, CALB2, SRSF3, KLF5, ZNF707, GNG7, MGST1, NUP58, OTUD6B, HSPB2, IRF1, SAA1, OSGIN1, SLC52A1, CACNA1G, PCDH10, SOX18, GABRA3, CPVL, TMLHE, TMC7, BCL2, VAV2, P2RX7, SLC3A2, FRZB, NDRG2, HTR4, EPS8L2, ABCC3, CLCF1, SPRR2D, SEMA5A, CFH, FBXO30, SLC66A3, VEGFA, CHRDL1, MATN2, MAG, FBXL16, RAB37, SMPDL3B, EBF3, NFIL3, GPAT3, CXCL8, MLH3, FZD9, RELT, CMKLR2, SOX1, CA11, ALOXE3, SLC2A3, MFNG, PCDHGA3, IFIT3, BTBD8, DOK3, AKAP12, ALCAM, ANTKMT, RGS7, DKK1, RPL41, EREG, LURAP1L, KRT86, IDUA, EPPK1, CA8, TUFT1, SESN2, SERPINI1, YY1AP1, SCG2, AQP7, ADRA1B, FABP7, APCDD1, H3C15, STC1, RGS4, ANO1, KCNE4, UBTF, BEX1, COL4A5, CGN, SPINK1, EXD1, RNASE1, TLCD1, NFKB2, COL12A1, AKR1D1, SRY, PLCD4, CSDC2, MRAP2, SAMD12, ENO3, SYT4, LGI4, CTH, SPAG1, H4C15, TINCR, TRIB3, HSD17B6, CYP4F3, COL8A1, CYB5R2, TMEM252, ZNF599, HOXB9, LMO4, RAPGEF4, COL4A1, KIF1B, HEY2, NGF, AMIGO2, CEBPA, GAPDH, MAP3K14, TNFRSF9, TMEM242, TSPAN19, CIART, HMGN5, ZMYND12, CSPG4, BASP1, MAN1B1, FOSL2, IL32, PCDHB11, FOXI1, COL4A2, FAM8A1, IL7R, PLEKHH2, MIMS2, SDK1, DHRS7C, PPL, ONECUT1, OR14A16, CYP1A1, KLRG1, TRIM36, OTUD7B, ABAT, E2F7, THRA, KDR, GBP2, GATA6, SCG3, IL23A, ZNF79, FAM90A1, TSLP, DHRS2, A2M, AJUBA, FXYD4, CEBPG, FAP, FHL1, CBARP, RAB26, NEGR1, FXYD1, H4C5, PXDC1, SDHAF4, FREM1, PDGFRA, TRIM14, HESX1, ZNF534, H1-4, MAFK, BCAT1, CH25H, MYPN, GLUL, KLF10, FSD1L, KRT71, HAPLN1, NUDT7, PLSCR4, PRR29, CHAC1, CIITA, SELENOP, AKR1B10, TXNIP, RAB39B, CTHRC1, NGFR, PTK7, ENAH, MAP2, HMOX1, CYP4F2, TLR6, TRHDE, TRPM3, PTX3, CREB3L3, GATA3, AFF3, GCLM, WFIKKN1, STK32A, PTHLH, CPXM2, USP22, NFAM1, ZMYM6, GPR37, TCP11L2, TM4SF1, SAA2, TNFAIP3, ASNS, BCHE, ASTN1, EEF1A2, SLC22A1, ITIH5, SOCS2, RTKN2, FKBP7, NID2, SEMA3E, OTUD1, TLR4, C1orf146, DLX2, GNRH1, SPATA3, RUNX1, PDE4D, CACNB2, BHLHE41, MCAM, PPM1J, PCDHGC3, H3C10, HS3ST1, NR4A1, NLRP11, SLC7A1, PCSK6, FCRLA, AKIP1, RTP4, KIT, COP1, STC2, CD72, TLN2, PDP1, IL6, CRKL, KCNAB3
